Gene lists read by software from the paper's tables and supplementary files (Rummagene). Names were converted to human gene symbols, whatever the organism studied; row order is not kept.

Genes (15): ZNF318, JAK2, IDH2, TP53, DNMT3A, PPM1D, ASXL1, IDH1, SRSF2, CBL, GNB1, TET2, SF3B1, ZBTB33, U2AF1
Column: ALZ-21-e70737-s002.xlsx-Table_S1-Supplementary_Table_1_CHIP_mutation_counts

Paper: PMC12481165
